Source: Rummagene, which extracts columns of genes from supplementary tables. Genes are given as human symbols even where the study used another organism, and not in the table's order.

Genes (7): BICC1, CCDC124, CNOT6, DDX1, DKC1, DYRK3, HNRNPUL1
Column: WJGO-16-2571.nxml-Table_2-ID; WJGO-16-2571.nxml-Table_7-ID

Paper: PMC11236250
